Gene lists read by software from the paper's tables and supplementary files (Rummagene). Names were converted to human gene symbols, whatever the organism studied; row order is not kept.

Genes (15): HLA-DOA, ANOS1, CIITA, RHOBTB1, OLR1, OLFML3, KCNJ1, PARM1, ADD2, USP2, NEDD9, NPAS2, GAL3ST4, HMBS, HTRA1
Column: ijms-24-06822.nxml--Ensembl_ID
Caption: were designed using Primer Express software, version 2.0 (Applied Biosystems, Foster City, CA, USA) (**Table 2**)  Primer sequences used for quantitative PCRENSG00000256269ENSG00000166033ENSG00000072422ENSG00000036672ENSG00000011201ENSG00000271856ENSG00000204252ENSG00000197093ENSG00000151704ENSG00000111859ENSG00000179583ENSG00000075340ENSG00000116774ENSG00000169116ENSG00000170485ENSG00000173391

Paper: PMC10095588
